Gene lists read by software from the paper's tables and supplementary files (Rummagene). Names were converted to human gene symbols, whatever the organism studied; row order is not kept.

Genes (58): PFN2, H1-3, EFCAB3, C1QB, CFI, RPS16, RPS26, VDAC1, RPL19, RAB1A, FKBP11, PRPSAP1, RPS6, HRG, PGRMC2, RPL35, RPS10, RPL15, RPSA, SERPINH1, STX6, M6PR, IER3IP1, VTN, TMED4, ACTL7A, ADPGK, VDAC2, RPS27L, HSP90AB1, IGSF8, MYL6, EEF1G, RPL35A, RPL38, TRA2B, PCBP1, RAB7A, PSMA1, HSPA6, RPL4, CPD, RPL23A, SRGN, SCAMP2, EEF1A2, TMED10, SRSF9, ERP29, RPS15A, RPL10, RPL27A, FGG, MIF, RPL17, PRPS1L1, RAC1, RPL36
Column: fvets-07-584948.nxml--Gene
Caption: list of 322 proteins detected in ffEVs revealed 59 commonly identified proteins and transcripts (**Table 4**)  Transcripts encoding ffEV proteins that were detected in bovine ffEVsACTL7AADPGKC1QBCFICPDEEF1A2EEF1GEFCAB3ERP29FGGFKBP11HIST1H1DHRGHSP90AB1HSPA6IER3IP1IGHMIGSF8M6PRMIFMYL6PCBP1PFN2PGRMC2PRPS1L1PRPSAP1PSMA1RAB1ARAB7ARAC1RPL10RPL15RPL17RPL19RPL23ARPL27ARPL35RPL35ARPL36RPL38RPL4RPS10RPS15ARPS16RPS26RPS27LRPS6RPSASCAMP2SERPINH1SFRS9SRGNSTX6TMED10TMED4TRA2BVDAC1VDAC2VTN

Paper: PMC7672127
